Paper: PMC6687946
Gene lists read by software from the paper's tables and supplementary files (Rummagene). Names were converted to human gene symbols, whatever the organism studied; row order is not kept.

Column: hmg-2019-d-00137_bugiardini_r1_supplementary_table_s1_ddz093.xlsx-Supplementary_table-Supplementary_Table_S1_List_of_rare_MAF_0_01_genetic_variants_found_with_Trio-based_analysis
Caption: and X-linked inheritance pattern (Fig. 2A). A list of rare genetic variants was generated (**Supplementary Material, Table S1**)  Click here for additional data file
Genes (30): ZSWIM4, MBOAT4, COL14A1, FCRL5, NDFIP1, CUX2, TMOD1, CALD1, ZC3HAV1, FAM178B, RFT1, MRPS25, ABCB7, GPR119, SKI, METTL6, CFAP47, TBP, SPHK1, KCNN3, ATN1, SIGLEC12, ATP13A4, STK31, TTN, BCORL1, SLC37A1, MADCAM1, MYO18B, AR
